Gene lists read by software from the paper's tables and supplementary files (Rummagene). Names were converted to human gene symbols, whatever the organism studied; row order is not kept.

Genes (17): RPS28, RPS29, FAU, RPS18, RPS21, RPS20, RPS24, RPS26, RPS5, RPS27, RPS13, RPS19, RPS23, RPS16, RPS15, RPS25, RPS17
Column: 894_2026_7025_MOESM1_ESM.pdf-0-S1; 894_2026_7025_MOESM1_ESM.pdf-1-S1; 894_2026_7025_MOESM1_ESM.pdf-2-S1; 894_2026_7025_MOESM1_ESM.pdf-3-S1; 894_2026_7025_MOESM1_ESM.pdf-4-S1; and 1 more

Genes (18): RPS18, RPS29, RPS15, PSMD1, RPS19, FAU, RPS21, RPS13, RPS27, RPS24, RPS5, RPS16, RPS26, RPS20, RPS28, RPS23, RPS17, RPS25
Column: 894_2026_7025_MOESM1_ESM.pdf-6-State

Paper: PMC13743570
